Paper: PMC11222184
Source: Rummagene, which extracts columns of genes from supplementary tables. Genes are given as human symbols even where the study used another organism, and not in the table's order.

Column: 12032_2024_Article_2428.nxml-Table_1-Symbol
Genes (89): DDB2 CDH2 LDHA TNKS SNAI1 OCLN GAPDH PFKL HPRT1 LPL TERF1 SERPINB2 VEGFC PINX1 CASP2 EPO BMI1 G6PD ETS2 CFLAR XIAP CCL2 CPT2 ACLY E2F4 CCND3 TEP1 SOD1 DKC1 SOX10 MKI67 FGF2 NOL3 BIRC3 SNAI2 TEK CCND2 ANGPT1 IGFBP7 SERPINF1 TNKS2 IGFBP3 ERCC3 SNAI3 MAP2K1 ERCC5 ADM LIG4 APAF1 FASLG TINF2 TBX2 RPLP0 DDIT3 MAPK14 COX5A ANGPT2 PPP1R15A PGF WEE1 FLT1 ARNT CDC20 GSC SKP2 AURKA FOXC2 GPD2 TERF2IP GADD45G UQCRFS1 CA9 HMOX1 ATP5F1A CASP7 ACSL4 MCM2 CASP9 B2M KRT14 KDR STMN1 IGFBP5 SLC2A1 MAP2K3 DSP ACTB POLB BCL2L11
